Source: Rummagene, which extracts columns of genes from supplementary tables. Genes are given as human symbols even where the study used another organism, and not in the table's order.

Genes (1026): ABAT, ABCA2, ABCC3, ABHD10, ABTB1, ACADM, ACAT2, ACBD4, ACCS, ACP5, ACSF2, ACTL6A, ADAM22, ADAM23, ADAM8, ADAMTS6, ADCY7, ADGRB2, ADGRF4, ADGRG1, ADGRL1, ADRA2A, ADRA2C, ADSL, ADSS1, AFAP1L2, AFF2, AGA, AGMAT, AIMP2, AKT3, ALCAM, ALDH1A1, ALOX5, ALPK3, ALS2CL, AMD1, AMHR2, AMIGO2, AMMECR1, AMN, ANAPC7, ANK3, ANKRA2, ANKRD33B, ANKRD9, ANKZF1, ANLN, ANO9, ANOS1, ANXA11, ANXA6, ANXA9, AOC2, AP4S1, APOB, APOBEC3D, ARFGEF3, ARHGAP27, ARHGAP4, ARHGAP45, ARHGAP8, ARHGDIB, ARHGEF16, ARHGEF35, ARHGEF39, ARHGEF5, ARMC6, ARMCX1, ARMCX2, ARMCX4, ARNT2, ARVCF, ASAH1, ASF1A, ASF1B, ASPHD1, ASS1, ATF2, ATF5, ATL1, ATP2B2, ATP2C2, ATP8B1, ATXN7L2, AVEN, AZU1, B3GALT1, B3GALT2, B3GAT1, B3GNT7, B3GNT9, B4GALT6, B4GAT1, BAIAP3, BCAR3, BCCIP, BCL11A, BCL2L11, BCL6, BIN1, BLACAT1, BLM, BMF, BOC, BOK, BOP1, BRCA1, BRCA2, BSPRY, C1QBP, C1R, C1orf210, C2orf15, C8orf88, CACNA1I, CACNB3, CACNG6, CACNG8, CALCOCO1, CAMK1D, CAMKV, CAPG, CAPN12, CAPN2, CARMIL1, CASZ1, CAV2, CBLC, CCDC136, CCDC138, CCDC15, CCDC18, CCDC183, CCDC69, CCDC80, CCNE2, CCT5, CD302, CD320, CD55, CD72, CD81, CD82, CD9, CDC25A, CDC42BPG, CDC45, CDC50B, CDC6, CDC7, CDC73, CDCA2, CDCA3, CDCA4, CDCA5, CDCA7, CDCP1, CDH3, CDK18, CDK4, CDK5R1, CDK6, CDKN2A, CEBPA, CENPE, CENPF, CENPI, CENPM, CENPN, CENPO, CENPU, CEP126, CERCAM, CFAP221, CFAP69, CFAP97, CHAF1A, CHAF1B, CHEK1, CHRD, CHRNA5, CHST15, CIMAP1B, CKAP2, CLCNKA, CLCNKB, CLDN19, CLDN3, CLDN4, CLDN6, CLDN7, CLEC16A, CLIC5, CLN6, CLN8, CLSPN, CMBL, CMTM4, CNGA1, CNIH1, CNKSR1, CNN1, COA7, COL11A1, COL1A2, COL4A1, COL4A2, COL5A1, COL6A2, COPS3, CORO1A, CPB2, CPNE8, CPT1C, CPXM1, CREB3L3, CRELD1, CRISPLD2, CRMP1, CRTAP, CRYBG2, CRYM, CSDC2, CSE1L, CSPP1, CTPS1, CTXND1, CXCL16, CXXC4, CYB5A, CYB5B, CYB5R2, CYBA, CYCS, CYP27A1, CYS1, DACH1, DBF4, DBNDD1, DCLRE1A, DCLRE1B, DCST2, DDIAS, DDR1, DDX28, DEPDC1B, DHCR24, DHFR, DKK1, DMKN, DMRTC1B, DNA2, DNAJC30, DNAJC6, DNASE2, DNHD1, DNMBP, DPF1, DPF3, DPP7, DRAM1, DRC4, DSCAML1, DSCC1, DTL, DTNA, DTX4, DUOX2, DUSP6, DUT, DZIP1, E2F1, E2F2, E2F7, ECHDC2, EEF1A2, EEF2KMT, EFNA1, EFNA3, EIF4E3, EIF5A2, ELAC1, ELF3, ELF4, ELFN2, ELK4, ELOVL6, EMILIN2, EML2, ENGASE, ENO1, ENPP5, EPB41L1, EPB41L3, EPB41L4A, EPHA1, EPHA6, EPHB6, EPHX3, EPPK1, EPS8L1, EPS8L2, ERCC6L, ERMP1, ERO1B, ESCO2, ESM1, ESPL1, EVC, EVC2, EXD3, EXO1, EXOSC9, F11R, F2RL1, FADS1, FAM20C, FANCD2, FAS, FBN3, FBXL17, FBXO2, FBXO41, FBXO44, FBXO5, FCHO1, FEN1, FERMT1, FES, FGD3, FGF18, FLNC, FLT1, FOSL2, FOXRED2, FREM1, FRMD4A, FSTL3, FURIN, FUS, FUT9, FXN, GABARAPL1, GALNS, GALNT10, GALNT3, GALNT6, GAS2L1, GATA5, GATM, GBGT1, GCAT, GDA, GDE1, GDF15, GEMIN4, GFOD1, GINS1, GINS2, GINS3, GINS4, GIPC2, GLB1L2, GLRX2, GNG12, GPATCH4, GPC4, GPR137B, GPR153, GPR157, GPRC5A, GPT2, GRAMD1C, GRB7, GRIK5, GRIN3B, GRM3, GSDMB, GSTM1, GSTM2, GSTM3, GSTO2, GTF3A, GTF3C6, GTSE1, GUCA1B, GUCY1B1, H2AX, H2AZ1, H2AZ2, HAT1, HDAC10, HDHD2, HELB, HELLS, HES1, HES6, HEY1, HEY2, HIPK3, HIRIP3, HIVEP2, HLA-A, HLA-B, HLA-C, HLA-DPB1, HLA-DQB1, HLA-E, HLTF, HMGB1, HMGCR, HMGCS1, HMGN2, HNRNPD, HNRNPM, HPN, HS3ST3A1, HS6ST2, HSD17B14, HSPA13, HSPA2, HSPA9, ICA1, ICAM3, IDI1, IFITM2, IFNLR1, IFT172, IGDCC3, IGDCC4, IGFBP2, IGFBP5, IGSF1, IKBIP, IKBKG, IL17RD, INPP5F, INSIG1, IPMK, IQSEC1, IRF6, ITGA3, ITGA7, ITGB4, ITGB6, JAK3, JHY, JPH3, KCNH8, KCNK1, KCNK6, KCNMA1, KCTD12, KDF1, KDM8, KHDRBS2, KIF11, KIF18B, KIT, KLC4, KLF8, KLF9, KLHL5, KNDC1, KPNA2, LAD1, LAMB2, LAYN, LCA5, LDAF1, LEMD1, LFNG, LGALS8, LGI2, LIG1, LIMCH1, LIMS1, LIMS2, LIPC, LIPH, LLGL2, LMNB1, LMTK3, LNX1, LOXL1, LOXL4, LPCAT2, LPCAT4, LRP8, LRR1, LRRC17, LRRC23, LRRCC1, LYPD1, MACC1, MACF1, MAFK, MAGEE1, MAL2, MAP1LC3A, MAP3K8, MAPK13, MAPK15, MAPRE1, MARS2, MARVELD2, MBNL2, MCCC2, MCM10, MCM2, MCM3, MCM4, MCM5, MCM6, MCM7, MCOLN3, MEIS2, MEIS3, MELTF, METAP1D, METTL1, METTL22, MGAT2, MGMT, MISP3, MKI67, MMACHC, MMP1, MMP14, MMP16, MMP24OS, MNMIP1, MON1A, MORC4, MOXD1, MPHOSPH9, MPPED2, MRC2, MRPL15, MRTO4, MSH2, MSRA, MTHFD1, MTSS1, MVK, MXD1, MXRA5, MXRA8, MYB, MYBL2, MYD88, MYL9, MYO15B, MYO5B, NACAD, NASP, NATD1, NAV1, NBEAL2, NBPF26, NCAPG, NCAPH, NCAPH2, NCMAP, NCOA4, NDRG2, NDUFAF4, NEBL, NECTIN3, NEIL1, NEMP2, NETO2, NFATC3, NFATC4, NFRKB, NME1, NME3, NOCT, NOL11, NOP58, NOTCH2, NOVA2, NOXA1, NPDC1, NPNT, NPR1, NQO1, NR0B2, NR6A1, NRP2, NUP155, NYAP1, NYNRIN, OGDHL, OGFRL1, OLFM2, OLFML2A, OPRL1, ORC6, OVGP1, OVOL1, OXCT1, P2RX4, P4HA2, P4HTM, PAH, PAK1, PAK1IP1, PAQR4, PARD3B, PATJ, PC, PCDH7, PCDHA10, PCDHB9, PCNA, PCOLCE2, PCSK1N, PCSK7, PDE3A, PDE4A, PDGFA, PDGFB, PDLIM2, PFAS, PFKP, PGD, PGGHG, PIEZO1, PIGW, PIK3CD, PIK3IP1, PIK3R3, PIP4P2, PIR, PKIA, PLA2G3, PLA2R1, PLAAT3, PLAC8, PLAU, PLCH1, PLCL1, PLEKHA5, PLEKHA6, PLEKHG6, PLPP2, PLPPR3, PLSCR4, PLTP, PLXNB1, PLXND1, PMEL, PNMA3, PNO1, PNPLA3, POFUT2, POGLUT3, POLA2, POLE2, POLE3, POLQ, POLR1G, POLR2L, PPFIA4, PPIA, PPIAL4G, PPIL1, PPL, PPP1CC, PPP1R13L, PPP1R1A, PPP1R1B, PPP1R3B, PPP1R3C, PPT1, PPT2, PRDM1, PRIM1, PRKAG2, PRKAR1B, PRKCH, PRKCZ, PRMT6, PRNP, PROB1, PRODH, PRODH2, PRSS12, PRSS16, PRSS22, PRSS53, PRSS8, PRTFDC1, PSAT1, PSD, PSD2, PSMC3, PSMC3IP, PSMG1, PTGIS, PTP4A3, PTPN5, PTPRH, PTPRM, PXDC1, PYCR3, PYGO1, QPCT, QTRT1, RAB11FIP1, RAB15, RAB20, RAB25, RAB30, RAB3C, RAB3D, RAB6B, RABEP2, RAC2, RAD51, RAI2, RALGPS1, RANBP1, RAP1B, RAP1GAP, RAPGEF3, RARRES2, RASGEF1A, RASGEF1B, RBL1, RBM12, RBM20, RBM3, RBMS2, RCAN3, RECQL4, REM2, RFC3, RFC4, RFXAP, RGL3, RGS4, RINL, RIOX2, RIPK4, RMI1, RNASEH2A, RNASEL, RNF125, RNF19A, RNF217, RNF43, ROBO2, ROBO3, RORA, RPA2, RPS6KA6, RRM1, RRM2, RRP15, RRS1, RSRP1, RTKN2, S100A14, S100A6, SAC3D1, SAMD14, SAP30, SAT1, SAXO4, SCAMP5, SCN1A, SCN5A, SCNN1A, SDC4, SDCBP2, SEC23A, SEMA3B, SEMA3F, SEMA4D, SEMA6D, SEPHS1, SEPHS2, SERPINA6, SERPINE2, SEZ6L2, SFRP5, SFXN2, SFXN3, SH2D3A, SH3YL1, SHANK2, SHCBP1, SHISA2, SHISA4, SHROOM4, SHTN1, SIGIRR, SIM1, SIRT7, SKA1, SKA2, SKA3, SKP2, SLC12A6, SLC13A3, SLC16A13, SLC17A4, SLC17A9, SLC1A1, SLC1A4, SLC22A17, SLC22A5, SLC25A27, SLC25A29, SLC26A1, SLC2A12, SLC2A14, SLC2A3, SLC2A4RG, SLC35F2, SLC39A5, SLC44A4, SLC47A1, SLC4A4, SLC67A1, SLC6A8, SLC7A1, SLC7A11, SLC7A7, SLC7A8, SLC8B1, SLC9A7, SLCO2B1, SLFN5, SLIT3, SMAD3, SMAD9, SMAGP, SMC3, SMG9, SMIM10L2A, SNN, SNRPD1, SNX22, SORCS1, SORCS2, SORD, SOWAHB, SOX6, SP100, SPAG16, SPINT1, SPINT2, SPMIP5, SPOCK1, SPOCK2, SPOPL, SPP1, SPRY2, SPTBN2, SQLE, SRCIN1, SRD5A1, SRM, SRPX, SRSF2, SRSF3, SSC4D, SSH3, ST14, ST7, STAP2, STAR, STARD10, STC2, STEAP2, STK36, STMN1, STMN3, STXBP2, SUV39H2, SVIP, SYDE2, SYNGR1, SYNGR3, SYNM, SYT13, TACC3, TACSTD2, TAF9B, TAGLN2, TANGO2, TAP1, TBC1D4, TBX19, TC2N, TCEA3, TCIRG1, TCP11L2, TEPSIN, TESMIN, TFPI2, TFRC, TGFB1, THAP12, THBS1, THEM4, THSD7B, TICAM1, TIMELESS, TIMM9, TINCR, TIPARP, TIPIN, TJP3, TLCD4, TLE3, TMC4, TMCO4, TMEM102, TMEM125, TMEM139, TMEM14B, TMEM167A, TMEM168, TMEM176A, TMEM229B, TMEM54, TMEM74B, TMEM9, TMEM92, TMEM97, TMPRSS2, TMPRSS4, TMSB15A, TNFRSF10C, TNFRSF19, TNK1, TNXB, TOE1, TP53INP2, TPBG, TRABD2A, TRAIP, TRANK1, TRIM21, TRIM38, TRIM6, TRIM66, TRIM68, TRIP13, TRIP6, TRMT10C, TSEN15, TSHZ2, TSHZ3, TSPAN15, TSPOAP1, TSTD1, TTC33, TTC39A, TTC9, TUB, TXNRD1, TYMS, UBE2N, UBR7, UBXN8, UCHL1, UHRF1, UNC13C, UNC5D, URB2, USP1, USP13, USP6NL, UTP20, UTP4, VANGL1, VASH2, VASN, VCAN, VEGFA, VILL, VIM, VSIR, VWA5A, WDR4, WDR62, WDR76, WDR86, WFDC2, WNK4, WWTR1, XKR6, XRCC3, XRCC4, XYLT1, YBX2, YIPF2, YPEL2, YPEL3, YWHAH, ZBED3, ZC3HAV1, ZDHHC1, ZDHHC14, ZFP69B, ZNF107, ZNF185, ZNF367, ZNF462, ZNF497, ZNF626, ZNF660, ZNF689, ZNF724, ZNF771, ZNF785, ZNF827, ZNF829, ZNF862, ZWINT
Column: elife-89962-supp1.xlsx-Supplementary_file_1b-Unnamed_0

Genes (1030): ABAT, ABCA2, ABCC3, ABHD10, ABTB1, ACADM, ACAT2, ACBD4, ACCS, ACP5, ACSF2, ACTL6A, ADAM22, ADAM23, ADAM8, ADAMTS6, ADCY7, ADGRB2, ADGRF4, ADGRG1, ADGRL1, ADRA2A, ADRA2C, ADSL, ADSS1, AFAP1L2, AFF2, AGA, AGMAT, AIMP2, AKT3, ALCAM, ALDH1A1, ALOX5, ALPK3, ALS2CL, AMD1, AMHR2, AMIGO2, AMMECR1, AMN, ANAPC7, ANK3, ANKRA2, ANKRD33B, ANKRD9, ANKZF1, ANLN, ANO9, ANOS1, ANXA11, ANXA6, ANXA9, AOC2, AP4S1, APOB, APOBEC3D, ARFGEF3, ARHGAP11B, ARHGAP27, ARHGAP4, ARHGAP45, ARHGAP8, ARHGDIB, ARHGEF16, ARHGEF35, ARHGEF39, ARHGEF5, ARMC6, ARMCX1, ARMCX2, ARMCX4, ARNT2, ARVCF, ASAH1, ASF1A, ASF1B, ASPHD1, ASS1, ATF2, ATF5, ATL1, ATP2B2, ATP2C2, ATP8B1, ATXN7L2, AVEN, AZU1, B3GALT1, B3GALT2, B3GAT1, B3GNT7, B3GNT9, B4GALT6, B4GAT1, BAIAP3, BCAR3, BCCIP, BCL11A, BCL2L11, BCL6, BIN1, BLACAT1, BLM, BMF, BOC, BOK, BOP1, BRCA1, BRCA2, BSPRY, C1QBP, C1R, C1orf210, C2orf15, C8orf88, CACNA1I, CACNB3, CACNG6, CACNG8, CALCOCO1, CAMK1D, CAMKV, CAPG, CAPN12, CAPN2, CARMIL1, CASZ1, CAV2, CBLC, CCDC136, CCDC138, CCDC15, CCDC18, CCDC183, CCDC69, CCDC80, CCNE2, CCT5, CD302, CD320, CD55, CD72, CD81, CD82, CD9, CDC25A, CDC42BPG, CDC45, CDC50B, CDC6, CDC7, CDC73, CDCA2, CDCA3, CDCA4, CDCA5, CDCA7, CDCP1, CDH3, CDK18, CDK4, CDK5R1, CDK6, CDKN2A, CEBPA, CENPE, CENPF, CENPI, CENPM, CENPN, CENPO, CENPU, CEP126, CERCAM, CFAP221, CFAP69, CFAP97, CHAF1A, CHAF1B, CHEK1, CHRD, CHRNA5, CHST15, CIMAP1B, CKAP2, CLCNKA, CLCNKB, CLDN19, CLDN3, CLDN4, CLDN6, CLDN7, CLEC16A, CLIC5, CLN6, CLN8, CLSPN, CMBL, CMTM4, CNGA1, CNIH1, CNKSR1, CNN1, COA7, COL11A1, COL1A2, COL4A1, COL4A2, COL5A1, COL6A2, COPS3, CORO1A, CPB2, CPNE8, CPT1C, CPXM1, CREB3L3, CRELD1, CRISPLD2, CRMP1, CRTAP, CRYBG2, CRYM, CSDC2, CSE1L, CSPP1, CTPS1, CTXND1, CXCL16, CXXC4, CYB5A, CYB5B, CYB5R2, CYBA, CYCS, CYP27A1, CYS1, DACH1, DBF4, DBNDD1, DCLRE1A, DCLRE1B, DCST2, DDIAS, DDR1, DDX28, DEPDC1B, DHCR24, DHFR, DKK1, DMKN, DMRTC1B, DNA2, DNAJC30, DNAJC6, DNASE2, DNHD1, DNMBP, DPF1, DPF3, DPP7, DRAM1, DRC4, DSCAML1, DSCC1, DTL, DTNA, DTX4, DUOX2, DUSP6, DUT, DZIP1, E2F1, E2F2, E2F7, ECHDC2, EEF1A2, EEF2KMT, EFNA1, EFNA3, EIF4E3, EIF5A2, ELAC1, ELF3, ELF4, ELFN2, ELK4, ELOVL6, EMILIN2, EML2, ENGASE, ENO1, ENPP5, EPB41L1, EPB41L3, EPB41L4A, EPHA1, EPHA6, EPHB6, EPHX3, EPPK1, EPS8L1, EPS8L2, ERCC6L, ERMP1, ERO1B, ESCO2, ESM1, ESPL1, EVC, EVC2, EXD3, EXO1, EXOSC9, F11R, F2RL1, FADS1, FAM20C, FANCD2, FAS, FBN3, FBXL17, FBXO2, FBXO41, FBXO44, FBXO5, FCHO1, FEN1, FERMT1, FES, FGD3, FGF18, FLNC, FLT1, FOSL2, FOXRED2, FREM1, FRMD4A, FSTL3, FURIN, FUS, FUT9, FXN, GABARAPL1, GALNS, GALNT10, GALNT3, GALNT6, GAS2L1, GATA5, GATM, GBGT1, GCAT, GDA, GDE1, GDF15, GEMIN4, GFOD1, GINS1, GINS2, GINS3, GINS4, GIPC2, GLB1L2, GLRX2, GNG12, GPATCH4, GPC4, GPR137B, GPR153, GPR157, GPRC5A, GPT2, GRAMD1C, GRB7, GRIK5, GRIN3B, GRM3, GSDMB, GSTM1, GSTM2, GSTM3, GSTO2, GTF3A, GTF3C6, GTSE1, GUCA1B, GUCY1B1, H2AX, H2AZ1, H2AZ2, HAT1, HDAC10, HDHD2, HELB, HELLS, HES1, HES6, HEY1, HEY2, HFE, HIPK3, HIRIP3, HIVEP2, HLA-A, HLA-B, HLA-C, HLA-DPB1, HLA-DQB1, HLA-E, HLTF, HMGB1, HMGCR, HMGCS1, HMGN2, HNRNPD, HNRNPM, HPN, HS3ST3A1, HS6ST2, HSD17B14, HSPA13, HSPA2, HSPA9, ICA1, ICAM3, IDI1, IFITM2, IFNLR1, IFT172, IGDCC3, IGDCC4, IGFBP2, IGFBP5, IGSF1, IKBIP, IKBKG, IL17RD, INPP5F, INSIG1, IPMK, IQSEC1, IRF6, ITGA3, ITGA7, ITGB4, ITGB6, JAK3, JHY, JPH3, KCNH8, KCNK1, KCNK6, KCNMA1, KCTD12, KDF1, KDM8, KHDRBS2, KIF11, KIF18B, KIT, KLC4, KLF8, KLF9, KLHL5, KNDC1, KPNA2, LAD1, LAMB2, LAYN, LCA5, LDAF1, LEMD1, LFNG, LGALS8, LGI2, LIG1, LIMCH1, LIMS1, LIMS2, LIPC, LIPH, LLGL2, LMNB1, LMTK3, LNX1, LOXL1, LOXL4, LPCAT2, LPCAT4, LRP8, LRR1, LRRC17, LRRC23, LRRCC1, LYPD1, MACC1, MACF1, MAFK, MAGEE1, MAL2, MAP1LC3A, MAP3K8, MAPK13, MAPK15, MAPRE1, MARS2, MARVELD2, MBNL2, MCCC2, MCM10, MCM2, MCM3, MCM4, MCM5, MCM6, MCM7, MCOLN3, MEIS2, MEIS3, MELTF, METAP1D, METTL1, METTL22, MGAT2, MGMT, MISP3, MKI67, MMACHC, MMP1, MMP14, MMP16, MMP24OS, MNMIP1, MON1A, MORC4, MOXD1, MPHOSPH9, MPPED2, MRC2, MRPL15, MRTO4, MSH2, MSRA, MTHFD1, MTSS1, MVK, MXD1, MXRA5, MXRA8, MYB, MYBL2, MYD88, MYL9, MYO15B, MYO5B, NACAD, NASP, NATD1, NAV1, NBEAL2, NBPF26, NCAPG, NCAPH, NCAPH2, NCMAP, NCOA4, NDRG2, NDUFAF4, NEBL, NECTIN3, NEIL1, NEMP2, NETO2, NFATC3, NFATC4, NFRKB, NME1, NME3, NOCT, NOL11, NOP58, NOTCH2, NOVA2, NOXA1, NPDC1, NPEPL1, NPNT, NPR1, NQO1, NR0B2, NR6A1, NRP2, NUP155, NYAP1, NYNRIN, OGDHL, OGFRL1, OLFM2, OLFML2A, OPRL1, ORC6, OVGP1, OVOL1, OXCT1, P2RX4, P4HA2, P4HTM, PAH, PAK1, PAK1IP1, PAQR4, PARD3B, PATJ, PC, PCDH7, PCDHA10, PCDHB9, PCNA, PCOLCE2, PCSK1N, PCSK7, PDE3A, PDE4A, PDGFA, PDGFB, PDLIM2, PFAS, PFKP, PGD, PGGHG, PIEZO1, PIGW, PIK3CD, PIK3IP1, PIK3R3, PIP4P2, PIR, PKIA, PLA2G3, PLA2R1, PLAAT3, PLAC8, PLAU, PLCH1, PLCL1, PLEKHA5, PLEKHA6, PLEKHG6, PLPP2, PLPPR3, PLSCR4, PLTP, PLXNB1, PLXND1, PMEL, PNMA3, PNO1, PNPLA3, POFUT2, POGLUT3, POLA2, POLE2, POLE3, POLQ, POLR1G, POLR2L, PPFIA4, PPIA, PPIAL4G, PPIL1, PPL, PPP1CC, PPP1R13L, PPP1R1A, PPP1R1B, PPP1R3B, PPP1R3C, PPT1, PPT2, PRDM1, PRIM1, PRKAG2, PRKAR1B, PRKCH, PRKCZ, PRMT6, PRNP, PROB1, PRODH, PRODH2, PRSS12, PRSS16, PRSS22, PRSS53, PRSS8, PRTFDC1, PSAT1, PSD, PSD2, PSMC3, PSMC3IP, PSMG1, PTGIS, PTP4A3, PTPN5, PTPRH, PTPRM, PXDC1, PYCR3, PYGO1, QPCT, QTRT1, RAB11FIP1, RAB15, RAB20, RAB25, RAB30, RAB3C, RAB3D, RAB6B, RABEP2, RAC2, RAD51, RAI2, RALGPS1, RANBP1, RAP1B, RAP1GAP, RAPGEF3, RARRES2, RASGEF1A, RASGEF1B, RBL1, RBM12, RBM20, RBM3, RBMS2, RCAN3, RECQL4, REM2, RFC3, RFC4, RFXAP, RGL3, RGS4, RINL, RIOX2, RIPK4, RMI1, RNASEH2A, RNASEL, RNF125, RNF19A, RNF217, RNF43, ROBO2, ROBO3, RORA, RPA2, RPS6KA6, RRM1, RRM2, RRP15, RRS1, RSRP1, RTKN2, S100A14, S100A6, SAC3D1, SAMD14, SAP30, SAT1, SAXO4, SCAMP5, SCN1A, SCN5A, SCNN1A, SDC4, SDCBP2, SEC23A, SEMA3B, SEMA3F, SEMA4D, SEMA6D, SEPHS1, SEPHS2, SERPINA6, SERPINE2, SEZ6L2, SFRP5, SFXN2, SFXN3, SH2D3A, SH3YL1, SHANK2, SHCBP1, SHISA2, SHISA4, SHROOM4, SHTN1, SIGIRR, SIM1, SIRT7, SKA1, SKA2, SKA3, SKP2, SLC12A6, SLC13A3, SLC16A13, SLC17A4, SLC17A9, SLC1A1, SLC1A4, SLC22A17, SLC22A5, SLC25A27, SLC25A29, SLC26A1, SLC2A12, SLC2A14, SLC2A3, SLC2A4RG, SLC35F2, SLC39A5, SLC44A4, SLC47A1, SLC4A4, SLC67A1, SLC6A8, SLC7A1, SLC7A11, SLC7A7, SLC7A8, SLC8B1, SLC9A7, SLCO2B1, SLFN5, SLIT3, SMAD3, SMAD9, SMAGP, SMC3, SMG9, SMIM10L2A, SNN, SNRPD1, SNX22, SORCS1, SORCS2, SORD, SOWAHB, SOX6, SP100, SPAG16, SPINT1, SPINT2, SPMIP5, SPOCK1, SPOCK2, SPOPL, SPP1, SPRY2, SPTBN2, SQLE, SRCIN1, SRD5A1, SRM, SRPX, SRSF2, SRSF3, SSC4D, SSH3, ST14, ST7, STAP2, STAR, STARD10, STC2, STEAP2, STK36, STMN1, STMN3, STXBP2, SUV39H2, SVIP, SYDE2, SYNGR1, SYNGR3, SYNM, SYT13, TACC3, TACSTD2, TAF9B, TAGLN2, TANGO2, TAP1, TBC1D4, TBX19, TC2N, TCEA3, TCIRG1, TCP11L2, TEPSIN, TESMIN, TFPI2, TFRC, TGFB1, THAP12, THBS1, THEM4, THSD7B, TICAM1, TIMELESS, TIMM9, TINCR, TIPARP, TIPIN, TJP3, TLCD4, TLE3, TMC4, TMCO4, TMEM102, TMEM125, TMEM139, TMEM14B, TMEM167A, TMEM168, TMEM176A, TMEM229B, TMEM54, TMEM74B, TMEM8B, TMEM9, TMEM92, TMEM97, TMPRSS2, TMPRSS4, TMSB15A, TNFRSF10C, TNFRSF19, TNK1, TNXB, TOE1, TP53INP2, TPBG, TRABD2A, TRAIP, TRANK1, TRIM21, TRIM38, TRIM6, TRIM66, TRIM68, TRIP13, TRIP6, TRMT10C, TSEN15, TSHZ2, TSHZ3, TSPAN15, TSPOAP1, TSTD1, TTC33, TTC39A, TTC9, TUB, TXNRD1, TYMS, UBE2N, UBR7, UBXN8, UCHL1, UHRF1, UNC13C, UNC5D, URB2, USP1, USP13, USP6NL, UTP20, UTP4, VANGL1, VASH2, VASN, VCAN, VEGFA, VILL, VIM, VSIR, VWA5A, WDR4, WDR62, WDR76, WDR86, WFDC2, WNK4, WWTR1, XKR6, XRCC3, XRCC4, XYLT1, YBX2, YIPF2, YPEL2, YPEL3, YWHAH, ZBED3, ZC3HAV1, ZDHHC1, ZDHHC14, ZFP69B, ZNF107, ZNF185, ZNF367, ZNF462, ZNF497, ZNF626, ZNF660, ZNF689, ZNF724, ZNF771, ZNF785, ZNF827, ZNF829, ZNF862, ZWINT
Column: elife-89962-supp1.xlsx-Supplementary_file_1b-Unnamed_1

Genes (75): ACVR1, ACVR1B, ACVR2A, ACVR2B, ACVRL1, ALDH1A1, BMP2, BMP7, BMPR1A, BMPR1B, BMPR2, DLL1, DLL3, DLL4, FGF11, FGF12, FGF13, FGF14, FGF18, FGF2, FGF9, FGFR1, FGFR2, FGFR3, FGFR4, FZD1, FZD2, FZD3, FZD4, FZD5, FZD6, FZD7, FZD8, FZD9, GDF11, HES1, HEY2, HEYL, INHA, JAG1, JAG2, LRP5, LRP6, NOTCH1, NOTCH2, NOTCH3, NOTCH4, PDGFA, PDGFB, PDGFC, PDGFD, PDGFRA, PDGFRB, RARA, RARG, RDH11, ROR1, ROR2, RXRA, RXRB, RYK, SHANK2, TGFA, TGFB1, TGFB1I1, TGFB2, TGFB3, TGFBR1, TGFBR2, WNT3, WNT4, WNT5A, WNT7B, WNT8B, WWTR1
Column: elife-89962-supp1.xlsx-Supplementary_file_1c-Unnamed_0

Genes (59): ACVR2A, ALDH1A1, BMP2, BMP7, BMPR2, DLL1, DLL3, DLL4, FGF11, FGF12, FGF13, FGF14, FGF18, FGF2, FGF9, FGFR1, FGFR2, FGFR3, FGFR4, FZD1, FZD2, FZD3, FZD4, FZD6, FZD9, GDF11, HES1, HEY2, HEYL, INHA, JAG1, JAG2, LRP5, LRP6, NOTCH1, NOTCH2, NOTCH3, NOTCH4, PDGFA, PDGFB, PDGFC, PDGFD, PDGFRA, PDGFRB, RARA, RARG, RDH11, RXRA, RXRB, RYK, SHANK2, TGFA, TGFB1, TGFB1I1, TGFB2, TGFB3, TGFBR2, WNT8B, WWTR1
Column: elife-89962-supp1.xlsx-Supplementary_file_1c-Unnamed_1

Genes (50): AFP, AQP1, AREG, BHLHA15, C3, CA2, CA8, CDX2, CFTR, CHGA, CPA1, CPA2, CPE, DCDC2, FOXA2, GCG, GLIS3, GP2, HES1, HHEX, INS, INSM1, KRT18, KRT19, KRT23, MUC1, NEUROD1, NEUROG3, NKX2-2, NKX6-1, NKX6-2, ONECUT1, P2RY1, PAX4, PDX1, PROX1, PRSS1, PTF1A, RBPJ, RBPJL, RFX3, RFX6, RHOV, RNASE1, SERPINE1, SLC4A4, SOX9, SPP1, TM4SF1, TTR
Column: elife-89962-supp1.xlsx-Supplementary_file_1e-GENE_SYMBOL

Genes (9): AFP, CDX2, FOXA2, GCG, INS, NEUROD1, NKX6-1, PDX1, SOX9
Column: elife-89962-supp1.xlsx-Supplementary_file_1f-Unnamed_1

Paper: PMC10945307
